Source: Rummagene, which extracts columns of genes from supplementary tables. Genes are given as human symbols even where the study used another organism, and not in the table's order.

Genes (14): ACAN ANXA3 COL10A1 COL1A1 COL2A1 COMP GAPDH GPC3 IBSP NCAM1 PAX1 PTN TBXT VCAN
Column: jfb-02-00155.nxml--Gene_Symbol
Caption: matrix proteins (COL1A, COL2A, COL10A, ACAN and VCAN) were analyzed in the current study. **Table 2**  Summary of the RT-PCR results for in cross-linked gelatin embedded and differentiated hMSC-TERT cells. hMSC-TERT were embedded in 7% (w/v) gelatin, 12.5% (w/v) gelatin or in a mixture of 12.5% (w/v) gelatin and NP extract, cross-linked by TGase and cultivated for 21 d in differentiation medium with TGF-β3 or without TGF-β3. Undifferentiated hMSC-TERT were the control (NC). RNA of the cells was isolated and RT-PCR was performed as described in materials and methods. The presence of GAPDH shows the functionality of the RT-PCR. Gray boxes symbolize the expression of the gene at the indicated time, white boxes the absence of gene expression (n = 3)differentiation time [d]ANAX3COMPCOL1A1GAPDH

Genes (10): ACAN COL10A1 COL2A1 GPC3 IBSP NCAM1 PAX1 PTN TBXT VCAN
Column: jfb-02-00155.nxml--Unnamed_0

Paper: PMC4030937
